Gene lists read by software from the paper's tables and supplementary files (Rummagene). Names were converted to human gene symbols, whatever the organism studied; row order is not kept.

Genes (18): TNC COL10A1 CNMD SOX9 ACTA2 MYH1 RUNX2 LPL COL1A1 COL3A1 COL2A1 ACAN ALPL CNN1 BMP2 GAPDH SPP1 FABP4
Column: fbioe-05-00073.nxml--Symbol
Caption: RNA concentrations were quantified using a NanoDropTM (ND-**1**)  KiCqStart SYBR green primers used for real-time reverse transcription polymerase chain reactionsACANACTA2ALPLBMP2CNN1COL10A1COL1A1COL2A1COL3A1FABP4GAPDHLECT1LPLMYH1OPNRUNX2SOX9TNC

Paper: PMC5712005
